Paper: PMC8135130
Gene lists read by software from the paper's tables and supplementary files (Rummagene). Names were converted to human gene symbols, whatever the organism studied; row order is not kept.

Column: mmc7.xlsx-Sheet1-Unnamed_1
Caption: Supplementary Table S5
Genes (132): AP1B1 BTF3 PDE4D DUT PYGM AGO1 MTA1 TP53BP1 PPP1R2 NUDT2 SKIC8 DERA LNPK SLC16A3 LGALS7 VASN IARS1 THYN1 KRT8 EIF4A3 TUBB1 POLR2H NUP43 ATP1B3 SPC24 LTBP2 TRA2A CRYL1 TJP2 FKBP7 SRSF6 SVIL COLGALT1 CTBP2 SMARCB1 TCERG1 GPSM3 CALU RAB7A QRICH1 TMED7 CAD PSMA6 LRPAP1 TP53RK EHD3 SZRD1 SNRPC SCP2 ORM2 TMEM109 WTAP ENOPH1 CERT1 SAA2 MSH2 DDT MAP2 HDLBP NUCB1 NDUFA8 TARS1 MACROH2A1 UQCRC1 ACOT13 LGALS9B HEXA ORM1 PLCG1 DPYSL3 FBXO22 UBE2H TMED10 CPM DNAJA1 EIF1 ECHDC3 AKR1A1 BID ACADVL SF3B6 NDUFV1 GON7 CAPN1 CAMK2B NDE1 UBXN1 RPN1 ADD1 TWF1 KYNU LRG1 H1-0 SH3BGRL3 ZYX ACO1 PPP2R5C RAB23 KHDRBS3 PLXDC2 CDV3 TPD52L2 HLA-A KRT77 NAGLU HDDC2 SAA1 LOC102724594 TRIOBP PRDX5 SNX8 MIX23 SERPINA1 COQ9 ALAD LYRM7 SERPINA3 UMPS LIG1 RPS24 BZW2 SUCLG2 SEPTIN8 C12orf57 THOP1 PSMB3 MAPK14 THOC6 PRRC2A PAGE2B LSM8 POR

Column: mmc4.xlsx-SubtypeSAMresults-Unnamed_1
Caption: Supplementary Table S2
Genes (275): PDLIM3 C11orf96 SEPHS1 CHMP4A PRDX5 VCL ACYP1 ATP6V1B2 MSN HNRNPU ISYNA1 CORO1A LRP1 CPVL TPP2 ENO2 AIMP2 DES HNRNPA2B1 GMFB RSU1 PPP1R12A CD14 GSTP1 RTRAF CKB ILK NID1 WDR1 TRIM28 SET SRSF11 HSPB6 LMOD1 RBPMS CLTA HSPH1 AKR1B1 FKBP10 USP5 CSRP1 GPNMB GMFG HNRNPL FLNB TAF15 CMC4 CD44 EMILIN1 FARSB PALLD FKBP3 KCTD12 ACTR2 ACO2 CRIP1 ARL6IP4 PSMD5 ANP32A PPP1R12B TXNDC5 BANF1 STT3A H1-0 H1-4 GLIPR2 HNRNPA3 IFI30 HSPG2 HP1BP3 ANXA2 TOM1 PABPN1 HNRNPM HNRNPK SNRNP70 SRSF9 TMOD3 AIF1 CNPY4 CNN1 U2AF2 ITGA5 GANAB MIF PSPC1 ANP32B C1QBP SH3BGRL3 LCP1 F13A1 NAXE PEPD DCN FUBP1 MYH11 PDLIM5 IQGAP1 ANK1 EFHD2 HLA-A SRP14 DNM2 CRK SRSF3 IMPDH1 SMTN CNDP2 CTSC DPYSL3 HNRNPH1 MACROH2A1 LMNB2 LAP3 DDX3X SLMAP LDHB AKR1C1 CTSB UGDH H2BC5 TPM4 B2M GNG2 CALD1 HINT1 SELENOM HDGFL3 ARPC1B KPNA4 HNRNPC SKP1 HNRNPH3 HNRNPD NAGK TSLIG3B HLA-B CRABP2 TNC PSPH WDFY1 DDX17 ATIC ATP6V1D CADM1 SOD3 ELAVL1 LPP PPP1R14A IDH1 XRCC5 HCLS1 GDI1 DSTN ANXA6 MARCKSL1 GLTP EEF2 DPYSL4 RCN3 MSI2 SIRT5 IL4I1 PLD3 KRT1 ENY2 CD163 TGFB1I1 CAP1 RBFOX2 HAT1 SSB PAFAH1B3 PEBP1 NPTN FCGR3A RNASEH2C HDGF FLNA CDK4 HNRNPH2 CLIC3 CIRBP SRSF1 SYNCRIP SPTAN1 PSMD12 ZNF207 ITGB5 LGALS3 MYL9 MRC2 PLP2 FBXO2 SIRT3 TAGLN WIPF1 RUVBL1 HNRNPA1 G3BP1 RCN2 PTBP1 YWHAE MYL1 PSMD11 FHL1 ANXA11 EHD2 MAPK13 VCP GNG10 PSMD7 DBN1 ANXA1 RAB9A RTCB SHPK MYL6B HSPB1 CNOT9 GAR1 GLO1 RPLP0 DDX39A PDLIM7 WNK1 TCF25 PAFAH1B2 PBXIP1 ITGB1 SCRN1 DNPH1 RAP2B GFRA1 CRYAB FUS PCBP2 CORO1B MSRB3 AOC3 SH3BGRL MYL12B LAMB2 FUBP3 PLS3 SUSD2 DAB2 TYMP HNRNPR FKBP9 TPI1 RRAS LRRC47 DPT HNRNPDL FLNC SYNM BLOC1S1 PGM5 TNS1 SRSF7 RTN1 RAD21 HMGB1 RNPS1 BAG2 TPM1 DDAH2 ILF3 CRIP2 XRCC6 MYL6 MCAM MYLK MYH10

Column: mmc5.xlsx-Sheet1-Unnamed_1
Caption: Supplementary Table S3
Genes (13): LGALS3 CMC4 CLTA KRT1 GNG2 RAB9A ARL6IP4 SIRT5 DPT DCN CDK4 RUVBL1 IMPDH1

Column: mmc5.xlsx-Sheet1-Unnamed_4
Caption: Supplementary Table S3
Genes (25): SH3BGRL3 DAB2 F13A1 CD44 CTSB NAGK CHMP4A GMFG CD14 CTSC CNDP2 CD163 AIF1 AKR1B1 TXNDC5 CPVL LRP1 ANXA11 WIPF1 LCP1 PLS3 HCLS1 KCTD12 ANXA1 RCN3

Column: mmc5.xlsx-Sheet1-Unnamed_5
Caption: Supplementary Table S3
Genes (95): HSPG2 SOD3 MCAM SELENOM FLNB RBPMS FLNC ATP6V1D MYH11 SMTN PPP1R14A MYLK TCF25 PDLIM7 MAPK13 KPNA4 EHD2 RRAS LMOD1 MYH10 MYL6 DPYSL4 PALLD PDLIM3 DES ITGB5 SYNM PGM5 TPP2 ANXA6 TOM1 SHPK PLP2 HSPB6 MYL6B HSPB1 VCL CORO1B GLIPR2 PPP1R12A CNN1 FHL1 SH3BGRL RSU1 PPP1R12B PBXIP1 ENO2 FLNA PDLIM5 MYL9 CRYAB MYL1 TNC ILK LPP NID1 TPM1 PSMD12 WDR1 CKB ITGB1 WDFY1 CALD1 PSMD11 TAGLN EMILIN1 C11orf96 MYL12B ACYP1 HINT1 RAD21 RBFOX2 LAMB2 SIRT3 DSTN HAT1 MSRB3 PSPH NPTN TPM4 CSRP1 ITGA5 ANK1 BLOC1S1 PSMD7 TGFB1I1 AOC3 STT3A DPYSL3 SUSD2 TNS1 SLMAP RNASEH2C BAG2 AIMP2

Column: mmc5.xlsx-Sheet1-Unnamed_7
Caption: Supplementary Table S3
Genes (103): PTBP1 FKBP10 TSLIG3B GFRA1 PSPC1 WNK1 HNRNPC MRC2 PAFAH1B3 SNRNP70 TAF15 U2AF2 PRDX5 TRIM28 C1QBP SRSF1 HNRNPH1 SRSF7 ISYNA1 HSPH1 LRRC47 PAFAH1B2 DNPH1 SEPHS1 GSTP1 ANP32B XRCC5 BANF1 GANAB H3-3A SRP14 DDAH2 SKP1 HNRNPR HNRNPH3 PCBP2 H1-4 XRCC6 HNRNPM DDX17 PEBP1 FARSB H1-0 ANP32A SPTAN1 CRIP1 MSI2 CRABP2 HNRNPA2B1 FBXO2 ELAVL1 H2BC5 HNRNPA1 MIF FUBP3 DDX39A CRK SRSF3 ENY2 GLTP CRIP2 FUBP1 GLO1 HNRNPA3 USP5 SET HNRNPD HNRNPH2 HNRNPL CADM1 CLIC3 RCN2 CNPY4 PABPN1 GMFB ACO2 FUS HDGF ILF3 DBN1 HNRNPK MACROH2A1 DDX3X RNPS1 HNRNPU SSB HP1BP3 HDGFL3 ZNF207 RTCB ATIC CIRBP SRSF9 GDI1 FKBP3 HNRNPDL TPI1 HMGB1 SRSF11 GAR1 SYNCRIP RTRAF SCRN1

Column: mmc5.xlsx-Sheet1-Unnamed_8
Caption: Supplementary Table S3
Genes (6): PSMD5 G3BP1 EEF2 RPLP0 YWHAE VCP

Column: mmc5.xlsx-Sheet1-Unnamed_9
Caption: Supplementary Table S3
Genes (28): IQGAP1 UGDH PLD3 AKR1C1 TYMP IL4I1 CAP1 ATP6V1B2 B2M GPNMB TMOD3 HLA-A RAP2B IFI30 ARPC1B MSN DNM2 CORO1A IDH1 LAP3 GNG10 EFHD2 ANXA2 HLA-B FCGR3A CNOT9 PEPD ACTR2
